Paper: PMC4395359
Source: Rummagene, which extracts columns of genes from supplementary tables. Genes are given as human symbols even where the study used another organism, and not in the table's order.

Column: pone.0123193.s022.xlsx-S7_Table-Unnamed_1
Caption: except for those in fibroblasts, hESCs (ES01), and hiPSCs (201B7). Using the combined list (**S7 Table**)  Combined list of hepatic genes and hESC-enriched genes.(XLSX)(XLSX)  Click here for additional data file
Genes (69): A2M AGT AHSG ALB ALDH1A1 APOA2 APOA4 APOB APOC2 APOC3 AQP1 AQP3 AREG ASGR2 CHI3L1 CREB3L3 CRIPTO DDC DPPA2 DPPA4 F2 FABP1 FAM151A FGA FGB FGG FOXA1 GDF3 GJB1 GSTA1 GSTA3 GSTA5 HMGCS2 HPN HPX ICAM2 IGF2 IL1B KANK4 LGALS2 LIN28A MASP1 MTTP NANOG NODAL PDZK1 PLG POU5F1 PRG4 RPSA SALL4 SDR42E1 SERPINA1 SERPINA5 SLC13A5 SOX2 SYCE3 TBX1 TERT TF TFF1 TTR UBD UGT2B11 UGT2B7 VCAM1 VTN ZFP42 ZIC1

Column: pone.0123193.s020.xlsx-S5_Table-Unnamed_1
Caption: To investigate the expression of other hepatic genes, we extensively listed the genes (**S5 Table**)  List of hepatic genes.(XLSX)(XLSX)  Click here for additional data file
Genes (57): A2M AGT AHSG ALB ALDH1A1 APOA2 APOA4 APOB APOC2 APOC3 AQP1 AQP3 AREG ASGR2 CHI3L1 CREB3L3 DDC F2 FABP1 FAM151A FGA FGB FGG FOXA1 GJB1 GSTA1 GSTA3 GSTA5 HMGCS2 HPN HPX ICAM2 IGF2 IL1B KANK4 LGALS2 MASP1 MTTP PDZK1 PLG PRG4 RPSA SDR42E1 SERPINA1 SERPINA5 SLC13A5 SYCE3 TBX1 TF TFF1 TTR UBD UGT2B11 UGT2B7 VCAM1 VTN ZIC1

Column: pone.0123193.s019.xlsx-S4_Table-Unnamed_1
Caption: Hierarchical cluster analysis using the gene set defined by the International Stem Cell Initiative (**S4 Table**)  List of genes defined by the International Stem Cell Initiative.(XLSX)(XLSX)  Click here for additional data file
Genes (92): ACTC1 AFP BRIX1 CD34 CD9 CDH5 CDX2 COL1A1 COL2A1 COMMD3 CRABP2 CRIPTO CTNNB1 DDX4 DES DIAPH2 DNMT3B EDNRB EOMES FGF4 FGF5 FLT1 FN1 FOXA2 FOXD3 GABRB3 GAL GAPDH GATA4 GATA6 GBX2 GCG GCM1 GDF3 GFAP GRB7 HBB HBZ IAPP IFITM1 IFITM2 IGF2BP2 IL6ST INS ISL1 KIT KRT1 LAMA1 LAMB1 LAMC1 LEFTY1 LEFTY2 LIFR LIN28A MYF5 MYOD1 NANOG NES NEUROD1 NODAL NOG NPPA NR5A2 NR6A1 NUMB OLIG2 PAX4 PAX6 PDX1 PECAM1 PODXL POU5F1 PTEN PTF1A REST RUNX2 SEMA3A SERPINA1 SFRP2 SOX17 SOX2 SST SYCP3 SYP TAT TBXT TERT TFCP2L1 TH UTF1 WT1 ZFP42

Column: pone.0123193.s021.xlsx-S6_Table-Unnamed_1
Caption: combined list (S7 Table) of the hepatic genes (S5 Table) and the ESC-enriched genes (**S6 Table**)  List of hESC-enriched genes.(XLSX)(XLSX)  Click here for additional data file
Genes (12): CRIPTO DPPA2 DPPA4 GDF3 LIN28A NANOG NODAL POU5F1 SALL4 SOX2 TERT ZFP42

Column: pone.0123193.s023.xlsx-S8_Table-Unnamed_1
Caption: using the CFX96 Real-Time PCR Detection System (Bio-Rad). PCR primer sets are listed in **S8 Table**  Real-time PCR primer list.(XLSX)(XLSX)  Click here for additional data file
Genes (25): AGT ARG1 CEBPA CPS1 CXCR4 CYP2C19 CYP2D6 CYP3A5 CYP3A7 CYP7A1 DES GFAP GSTA2 GSTA5 KRT19 KRT7 POU5F1 SERPINA1 SLC13A5 SLCO2B1 SULT2A1 TF UGT2B10 UGT2B4 UGT2B7
